Gene lists read by software from the paper's tables and supplementary files (Rummagene). Names were converted to human gene symbols, whatever the organism studied; row order is not kept.

Genes (7): CCL2 IL15 IL17A IL10 IL2 IL4 IL6
Column: Table1.docx-0-Cytokines
Caption: Click here for additional data file

Paper: PMC9727200
